Paper: PMC5310915 (part 2 of 2)
Source: Rummagene, which extracts columns of genes from supplementary tables. Genes are given as human symbols even where the study used another organism, and not in the table's order.

Column: pone.0172389.s013.xlsx-Cyan-geneSymbol
Caption: for the grey module to 1,052 genes for the dark grey module (Fig 8A, **S7 Table**)  Genes in eleven modules.(XLSX)  Click here for additional data file
Genes (60): NUDT19, C6orf58, SLC4A11, VSIR, TMEM268, TLL2, RPL22, AR, SLC9A3, CDH5, COLEC10, MEGF10, TMEM71, ARPC1B, FGF10, CD180, ADAMTSL2, TERF1, GATA2, PLEKHS1, PDZD2, GPNMB, PTTG1IP, ETV1, MAP2K6, RETREG1, CNMD, ENPP3, RIMS4, FAT3, FBLN2, EML5, SGCG, C1orf116, KLF15, NEK6, PAPPA2, MOXD1, DOK5, UPP2, ADAM19, CYP1B1, SLCO5A1, RBM24, FIGN, KIF26A, MMP2, NMNAT3, MSMB, METRN, RIPOR2, CROT, ATP2A3, CHST2, SASS6, ATP8A1, CD93, TMEM86A, CAPN14, LY6E

Column: pone.0172389.s013.xlsx-Darkgreen-geneSymbol
Caption: for the grey module to 1,052 genes for the dark grey module (Fig 8A, **S7 Table**)  Genes in eleven modules.(XLSX)  Click here for additional data file
Genes (210): ADA2, G0S2, NTSR1, RAB40B, CBFA2T3, SACK1H, NIN, CREB5, SLCO3A1, COTL1, RHOG, GBX2, SALL3, TRABD2B, RAI2, ESAM, TNFSF8, FSTL1, ABRACL, HTRA3, LTBP1, SHANK3, SLC17A9, IFT46, TBX2, COL12A1, BLOC1S2, RUFY3, LAMC2, LRRN4, IGF2BP1, CBL, KRT8, MAP4K4, CIBAR1, NRG1, MMP16, PTPRN2, ELOVL7, PTCH2, NLGN4X, EPB41, EHD4, FKBP7, ABI3BP, LYRM4, LIMCH1, CFAP91, RHOU, CDH11, PHLDA2, PMM1, CCK, PRKAR2A, ANKH, CLDN1, TNC, ITGB2, RRP15, ZNF185, ZC3H13, PTGFRN, IL1R2, IGDCC3, RAMP3, LRRTM4, SPOCK3, PPL, LAMP5, CRB2, MYRIP, VIP, PPP1R36, SLC24A4, CYGB, TNNI2, CYP39A1, HSP90AA1, RAB11FIP3, PARVG, TOR4A, NUCLEOLIN, ISM1, SLC37A1, FABP7, SAYSD1, PDGFA, ARHGAP26, MEGF9, FAM124A, MYO9A, EBNA1BP2, NT5DC3, MIF, GPR37, DNAJC17, PPP1R3B, HAPLN1, SH2D4A, HNRNPU, GRHL2, CNN3, DDX27, RUNX2, LMO2, FAXC, TGFB2, ADCY2, BTN1A1, BMP3, SNRPE, HSPH1, MID1, SFXN1, MICOS10, NDUFB5, PRKX, SHH, TFRC, PRMT8, UNC5C, VAT1L, CD101, SNF8, HNRNPDL, RPGR, ABCC3, MPZL2, SHOX, MRPL20, EMILIN2, SAMD4A, CTNND2, THBD, KLHL3, MAFA, LRRC75A, MTCL1, IGF2, CABLES1, HSPA8, DUSP4, HNRNPH3, SCN8A, TMEM119, NINJ1, CXCL12, AQP1, NQO1, NEO1, MECOM, SORCS1, PTPRO, PRRC2C, CPLX1, STYXL1, TNK2, RALYL, DUSP3, CRLF1, ELAPOR2, MLLT1, DUSP6, SF3B3, NOS3, NID2, RNF152, EYA2, KREMEN1, CCDC30, PLEKHA7, ADAMTS9, DHRS9, OTUD3, SHC4, SPEN, TMEM164, FAM110C, EEPD1, ALCAM, HBEGF, RPL23, SALL4, BMP2, NES, ERP27, COQ2, ST6GALNAC5, GPRIN3, HNRNPA2B1, HHEX, NSMF, SLC30A2, LRRC32, TBC1D4, FAM107A, FLT4, SPAG16, EMX2, CRIM1, PCDH12, HPSE, MITF, MT4, TCF7L2, DOCK5, LACTB2, GFPT2, CLIC5, RBM19

Column: pone.0172389.s013.xlsx-Darkorange-geneSymbol
Caption: for the grey module to 1,052 genes for the dark grey module (Fig 8A, **S7 Table**)  Genes in eleven modules.(XLSX)  Click here for additional data file
Genes (197): C1S, KGD4, NTNG1, HIC1, RELN, AASS, SLC7A4, FOXG1, HERC1, KNTC1, CPZ, CMKLR2, TUFT1, TMEM116, PRRX2, SPAG6, SLC38A4, RPL23A, CIP2A, HAUS6, GKN1, BRINP3, ARHGAP18, PI16, RPS11, PFKFB3, HIP1, ELN, SPDL1, NIPAL4, TMEM138, ONECUT3, AKR1D1, BORA, CDK1, MRPL13, INSIG1, PERM1, SSPN, KIAA1755, RPS15, CENPQ, PRPS2, KIF1A, RAB20, SMCO3, NDUFV2, STC2, C5orf63, DERA, SHCBP1, IGFBP7, KPNA2, POC5, CTSK, CHST15, ALDH1A1, MTSS1, CACNA1H, CISD3, ANLN, LSP1, TP53I11, KIF15, SLC35E4, FAM20A, KNL1, ACBD7, EML6, UNC5A, PCM1, ACTG2, RPL27A, ETV7, SMOC1, SIDT2, APOA1, CXCR4, COXFA4, AMD1, NEK10, NTF3, SORL1, CENPK, IL23R, RPS25, CASZ1, CENPE, CEP55, DIAPH3, COX6C, SERPINE2, P2RX6, RPL29, PIK3IP1, RPS15A, CECR2, CNNM2, COLEC12, RPS17, TLL1, RANBP3L, FBXO48, KIF11, ANKRD1, AJM1, MOB3B, DKK3, AGRN, FGF18, GPX1, ARHGAP11A, TGFBI, BRCA1, CDC45, LAMTOR2, ATP10D, BRCA2, ZFP92, TIMM13, GALNT14, S100A10, E2F7, ZNF326, P4HA3, LRRC74B, DLL1, RPL38, RNF122, STK32A, HSBP1L1, CDCA2, CILP, PGF, CAV3, RAPGEF3, CARD19, STARD5, MYOCD, SRA1, HNRNPA3, FHOD3, PDE4D, TPGS2, ST6GAL2, TMEM61, CAD, ANO1, PARD6B, TGFB3, MYBL1, TTC16, RAB34, CDC7, SPIRE2, EML4, RPS20, TRPC4, SSTR2, LMNB1, RPLP1, SCN5A, CIDEA, DERL3, TTK, GPX3, PKP2, MID2, TNFRSF11B, NAV2, RPS6KL1, TNS3, RARRES2, NDC80, IL33R, SQLE, MTBP, FBXO39, RPL39, FADS2, ITGB5, CHURC1, BMS1, RASL11B, NEDD9, DUSP26, LMNB2, NELL1, SMC2, GRIP1, FAM43A, PKN3, IGF1, GAS7, IDO2, TMEFF2, IL6

Column: pone.0172389.s013.xlsx-Greenyellow-geneSymbol
Caption: for the grey module to 1,052 genes for the dark grey module (Fig 8A, **S7 Table**)  Genes in eleven modules.(XLSX)  Click here for additional data file
Genes (63): POFUT3, TSPAN4, PRICKLE1, LAMC3, CAMK1D, TUBAL3, SYNPO2L, ENTPD1, MMP9, FAM20C, ARRDC3, VIT, PCDH7, DLX5, MYH14, PELI2, LTBP2, GPR158, GAS1, SRFBP1, B4GALNT3, GDPD5, GKN2, SPRY3, ACTC1, MERTK, AFAP1L2, CLIC3, AIF1L, TEX47, FAM117B, PDGFB, OLFML2B, LCORL, TMEM59L, MUSK, DOK4, PDE3A, LRP4, NOVA1, ARHGAP25, CRISPLD2, GUCY1A2, SCIN, STK17A, WDFY4, PKDCC, CR1L, GPR146, COL8A1, EBF2, CX3CL1, KCNJ8, MAFF, CITED4, MAFK, HES4, MYOG, MGLL, NTN4, TMTC1, GPM6B, PTPRU

Column: pone.0172389.s013.xlsx-Lightcyan-geneSymbol
Caption: for the grey module to 1,052 genes for the dark grey module (Fig 8A, **S7 Table**)  Genes in eleven modules.(XLSX)  Click here for additional data file
Genes (61): FGD5, GSTK1, HSP90B1, TES, LZTS1, RBP4, SORD, ADAMTS5, CAPN5, AP3B2, ASAP2, LRRK2, TMEM14A, CEP250, DST, PRRX1, GSDMA, STRN, TF, EGR1, VWA1, ST14, GSDME, ALKBH2, COX7A2, NT5E, HTATSF1, PLXNC1, TRIM24, PTAR1, PLCH2, CDH7, ZDHHC4, DSEL, LPIN2, GALNT7, CRISPLD1, RIMBP2, CYP4V2, SLC25A47, ACSS1, SLC22A15, ADGRA1, SYNDIG1L, PTX3, SLC35F6, PARVB, SLC2A8, NDUFB3, TMSB4X, IGFBP2, ITGA9, P4HA2, OSGEPL1, NAV3, GGT7, TMEM11, ABCB6, DMXL2, HMBOX1, CRABP2

Column: pone.0172389.s013.xlsx-Grey-geneSymbol
Caption: for the grey module to 1,052 genes for the dark grey module (Fig 8A, **S7 Table**)  Genes in eleven modules.(XLSX)  Click here for additional data file
Genes (10): VPS13A, C1orf174, ROCK2, BMPR2, CPEB3, FAM177A1, CCSER2, PXDN, BICC1, BIN1

Column: pone.0172389.s013.xlsx-Black-geneSymbol
Caption: for the grey module to 1,052 genes for the dark grey module (Fig 8A, **S7 Table**)  Genes in eleven modules.(XLSX)  Click here for additional data file
Genes (815): SGMS2, RAB38, MINDY3, IFTAP, CYRIA, FBXO32, KBTBD8, DZIP1, LRPAP1, PFKFB2, HHIPL1, FGL2, BMP7, RBPJ, DNAAF11, PPM1L, MYH13, PCSK6, NKTR, IDNK, TBC1D15, CYP7B1, ACAT2, PLPPR5, RASA2, ARSH, ROPN1L, CHN2, OSBPL3, RIPK2, NIPSNAP2, AP4S1, DGKB, ZNF292, PDLIM3, FAS, TMEM9, SCARA3, TULP3, ITIH5, ZC2HC1A, SERPINF1, PIP5K1B, CYP2U1, CDYL2, SATB1, ANGPT1, SNTB1, PEX7, AASDHPPT, BLOC1S5, EMC2, BCO1, EXOC6, NT5DC1, ERCC8, HAUS1, WNT7B, IL1RAPL2, PARP9, TAGLN, ATAD5, SPCS3, ST3GAL5, ZBED4, HSD3B2, PLCXD1, SAMD3, TCEANC, ARL5B, DMC1, ZBTB35, TRIP11, FCHO1, ATF3, TTN, GPX8, ASPH, RADIL, SCN4B, BBOX1, ASNS, POLK, TMA16, EIF5B, LPAR4, NEDD4, CFAP251, YPEL5, ROBO3, KIAA1143, SMYD3, DDX1, PHGDH, OPA1, EIF2AK2, RAB23, EPHB1, NGFR, IQSEC1, WASHC3, NID1, DIO2, PLCH1, TWIST1, CALCR, UBE2L3, PDGFRL, BRMS1L, SNAP91, PARM1, LRR1, PRKAR2B, MYL3, STON2, LSAMP, SNX29, ZBTB38, VWA8, DAB2, KLF6, SCARF2, COL6A2, APC2, TMX3, RGS12, MEAK7, PACSIN2, FIBIN, CHM, RAB11FIP1, TMTC4, ZC3H12B, XYLT1, ADRB1, ACYP1, RNF138, ITGA8, AIMP1, GRAMD2B, LDB2, DNAL1, PHYKPL, ADAMTS13, PMS1, FGD6, CSNK1A1, SPECC1L, COBLL1, GLRX, CLEC3B, EBP, PIBF1, USP6NL, CUL5, IKZF2, IKBKE, USP13, RPRD1A, KIF21A, NAPG, COL19A1, DNAJC5, DLG2, CYP27A1, MOB1B, SLC1A4, SATB2, MOSPD2, BMP6, ADAMTS8, BCHE, HEBP1, SGTB, HBS1L, AXIN2, CPPED1, MAPKAPK3, CASP7, ZMYND8, HABP4, MTMR12, TNNC1, CAPZA2, VTA1, PHTF2, MEOX2, SESTD1, WNK2, MORC3, SLC22A16, RPS6KA6, NTMT2, MARF1, GALNT17, PHKB, ATXN3, FAM174B, IL13RA1, OBI1, HLX, CCPG1, FANCG, OTULINL, C3orf52, TIGAR, CAPN9, FTO, POMP, GABPA, SLK, FMN1, FBXL2, FAM78A, WDR41, INPP5A, SANBR, IQCH, CLMN, TNFRSF6B, SYNPO2, ECI2, CSRP2, COPS2, PHF20L1, DOCK9, MSMO1, ANXA1, NLGN3, PRIMPOL, BDKRB1, ECE2, NRP2, GUCY1B1, TMEM242, CHCHD10, NAPEPLD, SERPINB2, ZNF385D, SNTA1, DNAJB4, PDCD5, IMPA2, YWHAH, RAB32, LNPEP, TMOD3, PCTP, EYA4, NUCB2, LYN, PLAAT1, PTGES, ADGRG6, MYB, DAP, AMIGO2, DMD, ING1, FMR1, LCAT, CPED1, F2RL2, RAB9A, MMP23B, HOOK3, TMEM204, IFT22, GRM4, POLA1, GTF2A1, SNX5, KLHL42, SH3GLB2, DNAAF9, LGALS2, ABCB10, ZNF644, COL6A3, CARS1, NFATC1, TCEA3, PROS1, THBS2, ABRAXAS1, SLBP, GULP1, ETV5, MELK, DYNC2I1, LRMDA, SLC35A3, REEP2, RASSF3, MSH3, CDC37L1, MAPK9, ARHGAP15, TGDS, AKAP9, MYCBP2, OTUD6B, NASP, SLC7A11, PPDPF, TAAR1, RWDD4, ACTN2, WWC2, BAMBI, KCTD21, NHSL1, ARHGEF28, NCAPG, HNMT, GGH, MICU2, CASQ2, PLPP2, CMAS, STXBP3, PRKCA, MMP27, PDZRN3, YAE1, GHR, PRSS12, AKAP11, TARS1, DISC1, EDNRA, SERPINH1, DGCR2, DYNC2LI1, EIF3E, B3GNT9, NCOA7, FER, RB1CC1, ATF2, VPS50, N4BP1, NIBAN1, PIGK, PLEKHH2, UBE2V2, FHL5, KIF16B, AMN1, BST1, SDC3, TMEM128, CDH17, ATP11A, GYG1, GNPDA2, MYMK, ITGB3, ST8SIA6, PREX2, LRRC75B, MTR, TEK, MCF2L2, COL4A1, ATCAY, LRCH1, FAT4, SH3BP2, CCDC88C, PHEX, SYT1, DTX3L, MSC, ALG10, RASSF2, NGF, ADSS2, CDH2, FANCC, TTC3, MPP3, C5orf34, LRRFIP2, ALDH1A3, VSTM4, AOX1, PARVA, CHAC1, TCP11L1, NSDHL, ARHGEF7, ITGBL1, HOOK1, SLC60A1, ZMYND11, DENND2D, STK4, ESYT2, LAPTM5, RUBCNL, GNB1L, VAV3, TIPE3, EEA1, HACD1, JADE1, CPN1, PAWR, PLEKHG1, F13A1, C9orf152, COX7C, KCNQ1, VPS13C, FBXO25, PDK1, CHMP2B, GAS6, RASL11A, GALNT18, UBE2D1, SUCLA2, RUNX1, TRIL, GNAO1, RBP7, ANKRD27, HOXA7, RASGEF1A, MCUR1, CDH3, SNX13, CDK2AP1, REM1, CDH13, GLO1, HEYL, DMXL1, NR2F1, HTR4, EPDR1, IL15, NOP16, TRDMT1, DBNDD1, ADAMTS17, MCTP1, PARP11, ARHGAP27, CWF19L2, KRAS, SNRNP48, SLC4A10, PDE4B, ARHGEF26, PIMREG, SYT17, SNAP23, USP46, SLC75A1, GTF2B, BRD2, SLC19A2, SPAG1, CDC123, ANKRD49, PDGFC, RELT, EGFR, RIF1, KLF5, ABCE1, PODXL, SVIP, RALGAPA1, AP3S1, IFT57, ARSK, NLN, TMEM192, HSPA13, PPP1R3C, KIF9, METTL27, EIF3M, EFHC2, MICU3, WSCD2, SDF4, BOD1L1, KRIT1, SEMA6D, ATXN10, RXRG, PLOD2, PRELID3B, ABTB3, CEP44, RILPL2, EML1, GDA, CTXN1, DOK2, TNFRSF8, EPB41L3, CACNB2, JAZF1, RNASET2, TNN, GNA11, CD36, PGAP4, TRIQK, MAP9, E2F1, FAM110A, BMP4, CTH, TXNDC9, LAMA3, F3, RIMS2, PGCKA1, GBE1, ACSL1, THAP5, CH25H, CCNC, EDN1, PATL2, NFATC2, CHCHD4, SP4, TSHZ2, TRAPPC2, CTPS2, RAD51AP1, GFOD1, CPNE3, UBR2, FABP4, FGF14, SLC10A4, SLC5A3, GSAP, VDAC1, PLPP1, TRPC6, SRP54, AFF2, CETN1, STEAP2, SUB1, UNC5D, ZNF518B, ATG5, MCM6, SFRP1, FHL2, HTR1B, NCF1, CENPF, ZEB1, GCH1, SH3BGRL2, MTX3, NKAIN4, HSPB7, PIK3CB, DHCR24, RAPGEF5, CUL4A, CSPG5, PCSK5, CUL2, CINP, RHD, ARHGAP20, ZNF770, SEMA3D, ICA1, PPP2R5C, PECAM1, EIF2S1, LAMP3, GPT2, ANKS1B, DOCK4, NECTIN1, ERBIN, IL34, CASP3, FLRT3, PLXDC1, PREPL, N4BP2L2, ANKRD13B, ADCY5, DNAJC24, GPRC5B, ANGPTL5, THNSL1, MAEA, PTPRQ, RWDD3, RMDN2, POT1, MTAP, CAPZA1, EXOC2, DDX4, VAPB, INSC, APPL1, RAB11FIP2, RAB18, TWF1, RAB9B, ABCG5, TRIM23, ABHD17C, GLMN, ANOS1, NECAB2, TBC1D5, DBT, CWC27, NAGPA, LINGO1, CIAO2B, MYL2, SNX16, MANEA, DGKH, TNNI1, ARHGAP8, FUT8, ZNF236, GPX7, NUDCD2, PDS5A, C1QTNF8, ARHGAP22, ARHGEF4, CMSS1, CTSS, RPAP3, TMEM175, TDRP, NTM, VTN, SCUBE3, EVC, SPTBN5, SLC16A7, WFDC1, MICAL1, CARD11, GNG11, TEDC1, NCF4, KPNA4, FASN, FNDC5, NME1, HDAC11, ERCC4, SIDT1, CNOT2, LGALS1, NFIL3, EHHADH, COL6A1, RAB22A, ABLIM1, MC5R, FAM3C, MMD, CHMP4C, DNAJB9, LZTFL1, FBLN1, ZFAT, CNOT7, LHCGR, RECK, SCYL2, LYVE1, IFI27L2, VPS36, SH3GLB1, BTF3L4, FBLN5, PLCL2, UFM1, FEZ2, SRD5A2, NRIP1, ATP10A, OGFRL1, CREG2, CHRDL2, CYP27C1, ANKRD40, LIF, KIF26B, XIRP1, MPHOSPH6, RELL1, AQP9, VIPR2, RERG, NCEH1, XPO1, ZFAND6, MKX, PCDH9, APAF1, ARFIP1, VAPA, LRATD1, BDH2, ACOT13, MAT1A, FAM149A, TGM2, DCAF17, GALNT5, UBE2W, DCPH1, EPB41L4A, SYNE1, TBX18, TENT5A, CRHR2, RFK, MYOZ1, STX2, KALRN, SERINC2, SYNM, DCX, ZCCHC24, CDC42EP3, SH3GL3, CALD1, ART4, PCMTD1, RRAD, HAT1, RAC2, PDCD10, EVC2, MCFD2, SUV39H2, DCP1A, LYAR, GLUL, ASCC3, ATPSCKMT, CD44, TBC1D32, PTPN3, OLFM3, ASPN, PTCH1, PARP16, AATF, RPS6KA5, CUL3, KLF9, ANO6, RSL1D1, S100B, EXTL2, KCNQ5, COL11A1, TRAPPC8, COMMD1, NAALAD2, RWDD2B, PHLDA3, ASAP3, ZC3HAV1, JAG2, CRPPA, B3GNT5, CDCA4, MEIS2, ADRA1B, SGCD, LRRC49, HOMER1, PSMA2, KIF2A, SLC4A7, USP33, CD320, NMRK2, XKR6, PRKCH, OBSCN, UBE2B, CMC1, ARHGDIB, TCF4, MCEE, IFIH1, SERPINF2, PHF19, FILIP1, CDO1, PPP1R1B, DYNLT3

Column: pone.0172389.s015.xlsx-mRNA-Genename
Caption: 9 lncRNAs were in excellent agreement with the RNA-seq results (Fig 13, Fig 14, **S9 Table**)  Validation of RNA-seq using RT-qPCR.(XLSX)  Click here for additional data file
Genes (10): ACSBG2, SCD, CYP27A1, ADIPOQ, ACSL1, RXRG, GK, PPARA, EHHADH, FABP4

Column: pone.0172389.s014.xlsx-Dark_green-Genename
Caption: genes were finally identified as hub genes related to the differentiation of intramuscular preadipocytes (**S8 Table**)  Hub genes of stage-specific modules.(XLSX)  Click here for additional data file
Genes (33): RUFY3, HAPLN1, KRT8, PTPRN2, LRRN4, SCN8A, IGF2BP1, NEO1, CYGB, RNF152, THBD, FLT4, NSMF, SACK1H, DUSP4, PRKAR2A, ESAM, PPL, BMP2, NRG1, PTPRO, LRRTM4, MITF, LAMC2, CRB2, SH2D4A, MYO9A, TBX2, CLDN1, TNK2, KREMEN1, NID2, MLLT1

Column: pone.0172389.s014.xlsx-Green_yellow-Genename
Genes (6): PDE3A, ACTC1, MGLL, CRISPLD2, GAS1, PELI2

Column: pone.0172389.s014.xlsx-Blue-Genename
Genes (106): TXNRD1, ADCY8, NCALD, KIAA1958, GRHPR, RUBCNL, FUT8, CENPM, TMEM121, ZIC1, NCAPD2, RAD51, SORCS3, KLF2, DNER, ADM, ENTREP2, USP13, ABCA1, NALCN, PBK, HPF1, CDT1, YWHAH, RACGAP1, LPCAT3, SMOC2, TRMT9B, INHBA, CD9, BBOX1, PCSK6, TICRR, SERPINB6, FOLH1, DNAJC6, CDCA7, SEMA3E, SACK1D, CDYL2, KCNJ5, RAD54L, GALC, XRCC3, FANCI, EXOC3L1, CPNE3, DSCC1, ACSBG2, HSPB1, MAD2L1, PLK1, CCNB2, C1QTNF1, SACS, FAM185A, ROR1, IQSEC1, GBE1, RRM1, GRM7, CERS6, BDNF, CENPL, RUSC2, ADRA2A, PDE6H, RAD18, GLDC, TFPI, CHTF8, SPECC1, CDH20, ADSS1, CDCA3, CHRD, NR4A3, MYOD1, TEDC1, SUSD6, CIB2, ADIPOQ, ARHGAP19, UACA, ACADS, EPDR1, CHN2, GCHFR, FGD6, TK1, SLC6A14, SLC43A2, UTRN, MAP1B, HAS2, MCM5, FGL1, ERI2, SLK, FOXO3, NCEH1, H2AZ1, ELOVL6, VAV2, BUB1, MCM2

Column: pone.0172389.s014.xlsx-Light_cyan-Genename
Genes (19): EPDR1, UTRN, GALC, CDH7, CYBC1, KLF2, ZIC1, MAP1B, ABCA1, ST14, TXNRD1, ADRA2A, VWA1, YWHAH, TFPI, SPECC1, ADSS1, DNER, CHRD

Column: pone.0172389.s014.xlsx-Black-Genename
Genes (44): AOX1, PACSIN2, CUL3, VTN, XYLT1, EIF5B, SLC4A10, PRKCA, ATP10A, EPB41L3, MAPK9, FMN1, IFT57, ADAMTS17, IL34, EBP, CHAC1, MYCBP2, CSNK1A1, RXRG, F13A1, RRAD, BMP4, PLPPR5, SLC1A4, DDX1, SNTB1, XIRP1, SP4, FER, C1QTNF8, ESYT2, ZEB1, PLPP1, PSMA2, TNFRSF6B, SNTA1, SPECC1L, TMEM204, SDC3, DCX, CDH17, SLC7A11, FAT4

Column: pone.0172389.s014.xlsx-Dark_orange-Genename
Genes (48): TMEM61, STC2, PGF, CDC45, HIC1, RASL11B, SIDT2, LMNB2, CACNA1H, KPNA2, FADS2, DIAPH3, SHCBP1, TRPC4, SQLE, CILP, TTK, CEP55, CARD19, DLL1, KIF11, E2F7, STK32A, KNL1, CAD, SYT6, ANLN, LMNB1, BUB1B, FAM20A, RPS6KL1, SERPINE2, SMC2, ARHGAP11A, TGFB3, BRCA1, OLFM3, ANO1, CHST15, BRINP3, FOXG1, CMKLR2, DERL3, NDC80, INSIG1, HAUS6, PI16, CDK1
